Paper: PMC8055033
Source: Rummagene, which extracts columns of genes from supplementary tables. Genes are given as human symbols even where the study used another organism, and not in the table's order.

Column: pntd.0009334.s005.xlsx-accession_alignment-Label
Caption: to have E between 90–111 (in %). All primers and E are listed in **S1 File**  List of primers used for dsRNA template amplification and qRT-PCR with determined E values and GenBank accession numbers/VectorBase geneIDs for the amino acid sequences used for gene tree construction and alignment.(XLSX)  Click here for additional data file
Genes (13): SLC16A1 SLC16A10 SLC16A11 SLC16A12 SLC16A13 SLC16A2 SLC16A3 SLC16A4 SLC16A5 SLC16A6 SLC16A7 SLC16A8 SLC16A9
